Gene lists read by software from the paper's tables and supplementary files (Rummagene). Names were converted to human gene symbols, whatever the organism studied; row order is not kept.

Genes (15): EGLN1 KDM5B KDM5D CASR KDM6A KDM5A KDM4C KDM4A KDM6B KDM5C KDM4B TET2 TET1 KDM4E KDM3A
Column: ijms-21-08320.nxml--Sensitivity_of_2-OG-Dependent_Dioxygenases_to_Oxygen
Caption: as DNA methyltransferases (DNMTs), have been found to be direct transcriptional targets of HIF (**Table 2**)  Chromatin modifying enzymes that are direct transcriptional targets of HIF. Histone and DNA modifying enzymes that are directly regulated by the HIF transcription factors and the specific modification they add or removeKDM2AKDM2BKDM3AKDM3BKDM4BKDM4CKDM5BKDM5CKDM6BJMJD6PLU-1SMCXRBP2KIAA1718TET1TET2TET3DNMT1DNMT3ADNMT3B

Genes (17): KDM3A DNMT3A KDM2B RBP2 KDM6B KDM3B KDM4B JMJD6 KDM5B TET2 TET1 KDM2A TET3 DNMT3B KDM4C KDM5C DNMT1
Column: ijms-21-08320.nxml--Chromatin_Modifying_Enzymes_Targeted_by_HIF

Paper: PMC7664190
